Paper: PMC12894760
Gene lists read by software from the paper's tables and supplementary files (Rummagene). Names were converted to human gene symbols, whatever the organism studied; row order is not kept.

Column: 44319_2025_657_MOESM3_ESM.xlsx-DMSO_2CLC_v_DMSO_mESC-kmed_id
Genes (8): C12orf57 C2 C3 C4A C5 C6 C7 C9

Column: 44319_2025_657_MOESM3_ESM.xlsx-dTAG_24hr_v_DMSO_24hr-kmed_id; 44319_2025_657_MOESM3_ESM.xlsx-dTAG_7d_v_DMSO_7d-kmed_id
Genes (5): C2 C3 C4A C5 C6
